Source: Rummagene, which extracts columns of genes from supplementary tables. Genes are given as human symbols even where the study used another organism, and not in the table's order.

Genes (352): EDAR, GRN, IL18R1, IL1RAPL2, LY75, BAG1, STK17A, CASP8, SPINK5, ALCAM, LST1, MMP10, TRAF1, TXK, CXCL9, IL38, NOD2, F13A1, CYP2U1, CD40, MBL2, DNAAF10, KLRK1, CYP4F3, ENTPD1, IGF1R, F11R, IL4R, TLR1, PILRB, CD74, CCL26, TEC, IL36A, CARD14, CASP7, TLR7, IRF3, CD36, HLA-DMA, CASP5, PRKCB, LYST, INSL3, PDCD6IP, PPARGC1B, ADAR, S1PR2, GPR15, CYP19A1, TESK1, IL15RA, CYP27B1, PGLYRP2, IL16, HDAC4, CMTM6, PIM1, SULT2A1, BCL2L13, CD209, PLRG1, PTCRA, EGF, STAT2, ALDH3B1, PGLYRP3, TNFRSF10A, LPAR2, CHIA, IFNAR1, IL20RA, PTPN13, PECAM1, IFI35, FYB1, BIRC5, TNFRSF11B, C6, NFATC3, MMP1, TRAF3IP2, ITGAE, IL17RA, PARP1, TLR10, MMD, GPX6, ACTR8, SERPINB2, NFAT5, LIPA, CDKN2D, FGA, PRKCE, BPI, BST1, PPIC, PRKCQ, STAT3, MLN, PUS7L, OAS2, PPP1R15A, HAVCR1, TRAF3, CD8A, BCL2L14, CXCL16, KIR2DS2, NMI, NECTIN2, LITAF, CD226, CD44, AIFM2, PPIE, MAP3K6, CYP8B1, PDF, IL3, MMP12, MASP2, PTPRG, PDCD1LG2, INPP5D, HLA-DPA1, TGFBR1, PTPRT, AGER, CYP17A1, ABL1, ZAP70, LILRB1, IL25, PTK2B, CD207, PTPRB, LTBR, PTPRR, IGF1, CYP4F2, FAS, IFNLR1, ESR1, GATA3, TICAM2, FCAR, DNAJA3, PIK3R1, PTPN22, TMCO6, IGLL1, RO60, ACKR1, CUL5, PTPN12, IL20RB, NFKBIE, IL1B, PLA2G2D, IL5RA, DUSP6, IL19, CYP11A1, BRSK1, IL10RA, CYP2C19, C4BPB, BCL10, MMP9, MALT1, LILRB3, SELE, B3GNT3, NFATC4, FPR1, CD247, PPARA, MAPK9, CCNE1, MMP14, CXCL10, IRF2, IL37, MMP8, NFATC1, TNFRSF14, TNFRSF10B, CYP2A7, MMP16, CR2, IFNL1, VEGFA, IL1A, IL24, PNO1, NCF2, PAX5, PTPRU, CAPN2, CD101, CCR8, OAS1, CHRNA2, IFI16, TGFB1, CD84, MMP3, PTGER4, PTGER3, DAPK1, IL7R, PIAS4, MMP2, CASP10, LTF, IFNGR2, BAG6, PTPRE, IL13, IL22RA1, DOCK2, IL11RA, MICA, LY9, LGALS8, CD27, PLAU, TAP2, TLR6, SLAMF1, IFNGR1, ACE, GBP7, LECT2, FCER1G, ITGB3, GHR, MERTK, CD109, LILRB4, IL31RA, C5, IGFBP3, CRIPTO, FLT3, C4BPA, TRAP1, DAP, CLEC4M, THPO, IL22RA2, IRF8, ALDH3B2, IL11, CYP24A1, CCL16, AKT3, CYP2B6, PTPRD, PPP2R2B, MMP7, TNFAIP6, NR4A2, IFIH1, ITGB2, CFH, PRKCZ, TNFRSF11A, IL18RAP, IL10, CYP4B1, INHBA, BCL2A1, SYK, S1PR3, SARM1, DPP4, GMIP, FASLG, CASP1, PTEN, PPP3R1, OR2B11, PLXNC1, IL10RB, GZMB, SH2B3, ZNF675, TGFB2, SERPINE1, FAM3B, AHRR, PTPRZ1, FOS, TNFRSF19, CARD6, ATP6V1G2, CIITA, PDGFRA, NOS1, PTPRJ, CSF1, METTL1, APOL3, PTGIS, CX3CR1, CLCF1, CBLB, SELP, PDCD5, IL36RN, CDK2, DUSP2, EGFR, RAG1, LILRA4, IL33R, TBX21, ETS1, AIF1, LIFR, HLA-DRA, CASP2, LYN, IL12A, IL23R, BAG3, TLR3, DUSP10, MYD88, TLR5, MAPK13, TLR8, IL36G, PTPRK, TGFB3, CD274, CASP9, FCGR2B, IL12B, LAG3, LIF, DLG5, FGB, EDARADD, TAPBP, GSTM3, HSP90B1, MTHFR, SUN2
Column: 2045-3329-3-12-S1.docx-1-Supplementary_Table_2_Minor_allele_frequencies_MAF_and_p-values_for_comparison_of_genotype_frequencies_Z9001_genotyped_whites_n_273_versus_non-whites_n_58_1
Caption: 426 from a pre-existing Affymetrix® panel designed to include potentially functional non-synonymous SNPs from 3**1**  Additional file 1: Table S1Genes and gene pathways. Table S2. Minor allele frequencies (MAF) and p-values for comparison of genotype frequencies: Z9001 genotyped whites (n=273) versus non-whites (n=58). Table S3. Odds Ratios (ORs), 95% Confidence Intervals (Cis) and p-values for the association between candidate SNPs and tumor mutation status in 279 GIST patients. Table S4. P-values for sequence kernel association tests (SKAT) of functional pathways and tumor mutation status  Click here for file

Paper: PMC3827940
